Paper: PMC5340115
Gene lists read by software from the paper's tables and supplementary files (Rummagene). Names were converted to human gene symbols, whatever the organism studied; row order is not kept.

Column: oncotarget-07-69097.nxml--Gene
Caption: by histotype (serous, high-grade serous, endometrioid, clear cell, invasive mucinous) are presented in Table **2**  Admixture maximum likelihood gene burden p-values for each gene in the Treg cell pathway and overall considering all genesCTLA4FCRL3FOXP3GZMBHDAC9IL12BIL17RAIL23AIL23RIL2RAIL7IL7RIL8RALGALS1LGALS9PRKCQSTAT5ASTAT5BTGFB1TGFB2TGFB3TGFBR1TGFBR2TGFBR3TNFSF14Treg cell gene pathway
Genes (24): PRKCQ, IL23A, TGFB1, TNFSF14, FOXP3, FCRL3, GZMB, TGFB2, TGFB3, IL7R, TGFBR3, STAT5B, IL2RA, TGFBR2, IL23R, LGALS1, LGALS9, TGFBR1, IL12B, STAT5A, IL17RA, CTLA4, HDAC9, IL7
